Paper: PMC10029210
Gene lists read by software from the paper's tables and supplementary files (Rummagene). Names were converted to human gene symbols, whatever the organism studied; row order is not kept.

Column: 10020_2023_Article_625.nxml--Gene_names
Caption: and a BC range of 20–113.2, the first 20 proteins were selected in Table **5**  Topological analysis results by degree—the first 20 proteinsNTRK1MCM2CUL3NPM1FN1HNRNPUESR1CDK2RPS11RPS3AITGA4RPS3CAND1RPS4XCOPS5RPS14RPS16VCAM1CUL1ICAM1
Genes (20): HNRNPU, CUL1, RPS3A, NPM1, RPS3, FN1, RPS16, RPS4X, RPS11, CDK2, ESR1, ICAM1, ITGA4, COPS5, NTRK1, MCM2, VCAM1, CAND1, RPS14, CUL3

Column: 10020_2023_Article_625.nxml--Intersection_gene
Genes (20): TPST2, TSFM, BTBD18, TMEM120B, FAM186A, ICAM1, POLR2D, NRXN1, DRD3, GABRD, SYCE1L, NTS, MFNG, PYGM, RBM47, TNFAIP8, RPS11, ATP1A1, TMEM212, VNN1

Column: 10020_2023_625_MOESM1_ESM.docx-0-Table_S1_Primer_Sequences_used_for_RT-QPCR
Caption: pharmacology, genetic selection (GO), biological pathways (KEGG), and molecular docking technology (Jiang et al. 20**1**)  Additional file 1: Figure S1. The workflow of KuA in treatment of OP. Figure S2. GO enrichment analysis among target genes. (A) Cell type signature. (B) Disgenet analysis. (C) Trrust analysis. (D) Pagenbase analysis. (E) Transcription factor. Figure S3. KuA improve the mechanical properties and inflammation level in OVX mice. (A) Stiffness of tibia. (B) Displacement of tibia. (C) Energy absorption. (D) serum IL-6. (E)serum CRP. (F) serum TNF-α. (G) serum IL-1b. (H) Principal genetic analysis among all variable. Figure S4. The PYGM related signaling pathway of potential target genes of LC in OP. Figure S5. KuA increased significantly the tibia and spine bone microstructure and mechanical properties in OVX mice. Figure S6. KuA increased significantly the spine bone microstructure and mechanical properties in OVX mice. Table S1. Primer Sequences used for RT-QPCR
Genes (5): BGLAP, TNFSF11, SP7, TNFRSF11B, IL6
